Paper: PMC10787972
Gene lists read by software from the paper's tables and supplementary files (Rummagene). Names were converted to human gene symbols, whatever the organism studied; row order is not kept.

Column: 12967_2024_4867_MOESM1_ESM.pdf-2-GPC2
Genes (5): CARD10, CNOT6L, FASN, GALNT12, MAP2

Column: 12967_2024_4867_MOESM1_ESM.pdf-2-Unnamed_1
Genes (6): CARD10, CNOT6L, FASN, GALNT12, GPC2, MAP2

Column: 12967_2024_4867_MOESM2_ESM.xlsx-Sheet_1-gene
Genes (134): ABCA4, ABCG4, ACADS, ACBD4, ACE, ACMSD, ACOT11, ACP6, ACSF2, ACSL4, ADAMTS13, ADAMTS15, ADAMTS3, ADAMTS9, AGPAT3, AMY2B, APOL1, ARSA, ASS1, BCAM, BMP6, CARD10, CASP10, CD74, CHST15, CHST6, CNOT6L, COL6A1, COL6A2, COL6A3, CTSH, CYP1B1, CYP2E1, DEGS1, DHRS2, ECM1, EGR1, ELOVL4, ERBB3, ETHE1, EXOC1, FASN, FAT4, FBN2, FN1, GALNT12, GALNT16, GATA3, GDE1, GDF15, GFPT2, GIPR, GPC2, HES1, HLA-DMA, HNRNPD, HOXD11, HS3ST1, IDUA, IL18, INPP5J, ITGBL1, JAK3, KCNB1, LFNG, LPAR2, LRP1, MAOA, MAP2, MED15, MST1, MSX1, MTHFD2L, MYLIP, N4BP2L1, NAPSA, NFYA, NPAS2, NUDT9, NXF1, P4HA3, PAOX, PCK2, PCSK4, PDE11A, PEG10, PGLS, PIGZ, PLCH2, PLEKHA6, POLD4, PPARG, PROC, PSMB10, PTGES, PTPRD, RNASET2, ROR2, RPP38, SARDH, SAT2, SCD, SDSL, SERINC2, SERPINB7, SGPP2, SLC19A3, SLC26A1, SLC2A3, SLC44A3, SNCG, SPON1, SRPX, SRRT, SRSF1, SRSF2, ST8SIA6, TGFB3, TGFBI, TMCC2, TNFRSF14, TNFRSF21, TSPAN7, U2AF1L4, UCP3, UGT2B7, UTP3, VDR, VIM, VPS9D1, WNT7B, XDH, ZDHHC21, ZKSCAN7
